Paper: PMC6946155
Source: Rummagene, which extracts columns of genes from supplementary tables. Genes are given as human symbols even where the study used another organism, and not in the table's order.

Column: pone.0227265.s001.docx-0-Gene
Caption: pigs according to the 2-ΔΔCt method. Gene symbols and primer sequences are listed in **S1 Table**  Primer sequences.(DOCX)  Click here for additional data file
Genes (7): CLDN4 ACTB SLC2A2 SLC5A1 OCLN CLDN3 CLDN2
